Paper: PMC5462798
Gene lists read by software from the paper's tables and supplementary files (Rummagene). Names were converted to human gene symbols, whatever the organism studied; row order is not kept.

Column: 41598_2017_Article_2660.nxml--Symbol
Caption: PCR array analysis of 84 genes related to fibrosis and inflammation in primary human pre-adipocytesMMP1MMP3IL1BCCL2MMP8CCL3CXCR4ITGA2IL1ACEBPBSERPINA1SERPINE1MMP14LTBP1JUNTNFMMP9GREM1TGFBR1ITGA3TGFB2TGIF1NFKB1SMAD7IL13RA2ITGB1PLAUITGA1COL3A1TGFB1TIMP1VEGFATHBS1THBS2TIMP4STAT1SMAD3MMP2MYCPDGFAHGF
Genes (33): CCL3 COL3A1 CXCR4 HGF IL13RA2 IL1A ITGA1 ITGA2 ITGA3 ITGB1 JUN LTBP1 MMP14 MMP2 MMP9 MYC NFKB1 PDGFA PLAU SERPINA1 SMAD3 SMAD7 STAT1 TGFB1 TGFB2 TGFBR1 TGIF1 THBS1 THBS2 TIMP1 TIMP4 TNF VEGFA
